Paper: PMC10793599
Gene lists read by software from the paper's tables and supplementary files (Rummagene). Names were converted to human gene symbols, whatever the organism studied; row order is not kept.

Column: SC-015-D3SC90243A-s001.pdf-4-F6
Genes (13): BBS9, C12orf57, C2, C3, C4A, C5, C6, C9, F10, F7, F8, F9, PLAC8

Column: SC-015-D3SC90243A-s001.pdf-6-F6; SC-015-D3SC90243A-s001.pdf-13-F5
Genes (8): ATP5PF, C3, C4A, C6, F10, F7, F8, F9

Column: SC-015-D3SC90243A-s001.pdf-6-F8
Genes (7): ATP5PF, C2, C4A, F10, F8, F9, PSMD1

Column: SC-015-D3SC90243A-s001.pdf-7-C1; SC-015-D3SC90243A-s001.pdf-14-C1
Genes (11): BBS9, C12orf57, C2, C3, C4A, C5, C6, C7, C9, PLAC8, SUPT20H

Column: SC-015-D3SC90243A-s001.pdf-8-C6
Genes (6): BBS9, C12orf57, C9, PLAC8, SUPT20H, TBL1XR1

Column: SC-015-D3SC90243A-s001.pdf-9-C3
Genes (7): C2, C3, C5, C6, C7, F2, F3

Column: SC-015-D3SC90243A-s001.pdf-11-C1
Genes (12): ATP5PF, C12orf57, C2, C3, C4A, C5, C6, C9, F10, F7, F8, F9

Column: SC-015-D3SC90243A-s001.pdf-14-C2
Genes (10): BBS9, C12orf57, C2, C4A, C5, C7, C9, PLAC8, PSMD1, SUPT20H

Column: SC-015-D3SC90243A-s001.pdf-17-C1
Genes (8): C2, C3, C5, C6, C7, F2, F3, F5

Column: SC-015-D3SC90243A-s001.pdf-17-N2
Genes (6): C2, C3, C4A, C5, C6, C7
